Paper: PMC12883740
Source: Rummagene, which extracts columns of genes from supplementary tables. Genes are given as human symbols even where the study used another organism, and not in the table's order.

Column: Table_1.xlsx-Supplementary_Table1-Unnamed_1
Genes (119): USP7, PIAS1, NDFIP2, STAMBPL1, USP47, TRAF6, ZUP1, USP53, SMURF2, BRCC3, ATF4, USP5, RHOA, USP39, USP13, HECW1, ATXN3, USP25, USP54, PMAIP1, UBE4B, ARRB2, IKBKG, USP24, USP48, STAMBP, USP12, USP1, NDFIP1, USP19, USP44, USP37, BAP1, USP2, USP3, HECW2, USP46, OTUD7B, USPL1, UBE2M, USP42, USP4, NEDD4L, USP49, MYSM1, PIAS3, PARP11, SSU72, COPS6, OTUD6B, UCHL1, USP35, UCHL3, USP16, USP17L2, USP20, PTK2, SMURF1, USP29, WEE1, MINDY2, USP26, MINDY1, PSMD7, USP21, ZRANB1, HIF1A, OTULIN, ARRDC3, USP30, TNFAIP3, CDKN2A, VCPIP1, EPAS1, PML, USP6, OTUD3, PIAS4, WWP2, EIF3F, USP6NL, USP28, UCHL5, USP15, COPS5, USP36, RNF4, USP8, USP22, USP11, OTUD6A, TAF1D, USP18, USP10, CYLD, YOD1, MINDY3, PSMD14, OTUB1, USP14, JOSD2, USP45, OTUB2, NEDD4, PIAS2, JOSD1, USP38, EIF3H, USP9X, USP51, ATXN3L, ITCH, UBE2F, USP32, USP50, USP33, BECN1, OTUD7A, WWP1
